Paper: PMC6672025
Source: Rummagene, which extracts columns of genes from supplementary tables. Genes are given as human symbols even where the study used another organism, and not in the table's order.

Column: supp_mcs.a004002_Supplemental_S9.xlsx-Sheet1-HUGO_symbol
Caption: Supplemental Material
Genes (134): PDE5A OR4Q3 KMT5A HDHD5 MPP4 NOMO1 SLC30A10 TENT5D EPHA8 SERPINI1 ATP8B4 CFAP184 LARP7 KLF11 FBXL4 NUTM2A FGFR2 KCNA5 CDHR5 CYSLTR1 OR2G6 KANK3 TCAF2 LOXHD1 GCFC2 ZFHX3 RASA3 FMN2 CLTC CCDC141 INPP5A DNAH8 TCF23 EDN3 FRAS1 SLC5A4 TMPRSS7 NTN1 GBGT1 BLID HMGCS1 PLD4 CEP290 TTC14 CTAGE6 SNX10 DDX10 CGREF1 PAPOLA OR11H2 PCDHGB3 UBR4 NPIPA3 GOLGA8K CMYA5 FZD9 STAR CHEK1 DMKN WASHC1 FRY POTEC KMO VPS13A MEF2A NDUFA10 OR5D16 ACSM5 NR1H4 KCNJ13 MYOM3 GGT1 ODF1 NUTM2B PLK1 MAGEE1 LILRA2 PTPRD TRMT1L ZSCAN31 OR2T8 ZIM2 NHLRC1 MYSM1 MUC16 ZNF211 SIM1 SLCO6A1 PTPRN2 SPIN2A CEP63 SYN3 SIPA1L3 SVIL ERICH6 ASCC3 UBR5 CCDC7 DYNC1I1 ADGRV1 OTOP2 MUC4 NPEPL1 TMEM260 CBFA2T3 ZNF354B KRTAP5-8 WDR3 MORC1 MUC12 RFPL4A KRTAP10-6 TRIM64B AHNAK MDC1 RALY ZNF184 SOAT2 OR2A12 OTUD6B FANCM CSMD1 SIGLEC12 OR2T33 CTSF LRFN3 CCS TNNI2 RSRC1 SEC24D PLEKHG5 SENP5 LRRK1 ZFP64

Column: supp_mcs.a004002_Supplemental_S7.xlsx-a-Gene_refGene
Caption: Supplemental Material
Genes (6): VSIG10 CGREF1 ZAN PTPRZ1 MSH3 PPP1R9A

Column: supp_mcs.a004002_Supplemental_S7.xlsx-b-Gene_refGene
Caption: Supplemental Material
Genes (8): PCDH12 ODF1 PDE4D MORC1 SLC5A4 PTPRN2 GDPGP1 FAM110C

Column: supp_mcs.a004002_Supplemental_S7.xlsx-c-Gene_refGene
Caption: Supplemental Material
Genes (100): LOXHD1 NHLRC1 ZNF211 DDX10 MUC4 SYNE3 COL5A1 CCDC7 KANK3 ERICH6 GABBR2 ZFAND4 OTOP2 WDR3 DNAH8 KIAA1671 KRTAP5-8 MYOM3 AR SLC30A10 AGAP5 BLID ZFP64 NOMO1 MYO18B LIPC CDC42BPB PI4KB CDHR5 AGAP6 MUC16 GRM8 UBR4 CHEK1 CEP63 FMN2 KRT76 ZNF511 EDN3 DYNC1I1 ASCC3 NDUFA10 MYH4 TNNI2 CYSLTR1 FGFR2 SIPA1L3 PHOSPHO1 EPHA8 SEC24D SLC22A15 SNX10 TXNRD3 OSBPL11 TENT5D ZSCAN31 PRSS37 CLTC INPP5A TMEM260 SEPTIN12 PAPOLA OR2G6 DMKN ANO1 PDCD6 TTC14 FAM149A ZNF184 STAR PHF12 PEAK1 POTEC INO80C MBD3 DENND3 MAGEE1 ZNF354B MEF2A LRFN1 FRAS1 PFN2 PDE5A PSG11 PLD4 MYSM1 CDADC1 SPIN2A SIM1 FNDC1 LARP7 DCAF4L2 GIMAP4 LRRC8E RALY OTUD6B RABGAP1L FANCM CFAP74 CTSF

Column: supp_mcs.a004002_Supplemental_S7.xlsx-d-Gene_refGene
Caption: Supplemental Material
Genes (34): SYN3 MPP4 DACT2 FBXL4 ATN1 TCF23 BLTP1 GPATCH2 OR5D16 FZD9 MAF GOLGA6L10 LRRK1 PDE4D NPEPL1 ACAD8 TRMT1L CTAGE6 PLEKHG5 LIX1L PRSS37 FRY GCFC2 JUP CDC42EP1 CGREF1 GBGT1 RIMOC1 OR56A3 C8A CEP290 OR4Q3 NTN1 LILRA2

Column: supp_mcs.a004002_Supplemental_S7.xlsx-e-Gene_refGene
Caption: Supplemental Material
Genes (28): NUTM2B UBC IER5L POTEG UPF3A CGREF1 MUC4 GOLGA6L6 SMIM29 OR13C5 ZNF98 OR2T8 ZKSCAN7 ZNF681 SETD1B ARPIN MUC12 POLI RFPL4A SLCO6A1 DSPP OR11H2 FCGR2C RASA3 POU4F2 PRB3 TRIM64B ZNG1E

Column: supp_mcs.a004002_Supplemental_S7.xlsx-f-Gene_refGene
Caption: Supplemental Material
Genes (84): PRG4 IER5L SVIL SPHKAP OR11H1 LRFN3 PCDHGB3 CCS SENP5 FBXO2 NUTM2A PTPRD KCNA5 HS6ST1 RSRC1 RIPOR2 ZFHX3 WASHC1 ANO7 MNX1 UBQLN3 UBB CYP2A7 H2BC12 ACSM5 MDC1 FRMD1 CFAP74 ATP8B4 ADGRV1 UBR5 TCAF2 RBMS3 PLK1 NOC4L CTCFL VPS13A PPM1E OR2A12 CMYA5 SEMG1 SOAT2 SEC16B CDAN1 KLF11 AHNAK KMT5A SPTBN4 SERPINI1 KCNJ13 ZIM2 BLTP1 GGT1 KMO ZNF511 TMPRSS7 C8orf33 HMGCS1 RBM6 LRCH1 SIGLEC12 NLGN4Y ARRB2 VSTM2B CSMD1 NCOR2 FMR1 CFAP184 KRTAP10-6 ADAMTS8 GOLGA8K OR13C5 ERICH6 GALK2 PDXK ZNF174 GCSH CCDC141 CBFA2T3 HDHD5 PROSER3 OR2T33 KIF1B NR1H4

Column: supp_mcs.a004002_Supplemental_S1.xlsx-Pre-tx_biopsy-Gene_refGene
Caption: Supplemental Material
Genes (43): CGREF1 TCF23 PRSS37 DACT2 PCDH12 ACAD8 PRB3 ERICH6 GCFC2 UPF3A BLTP1 NTN1 TRMT1L PTPRN2 RIMOC1 FBXL4 OR4Q3 GDPGP1 RABGAP1L MSH3 FRY NLGN4Y NPEPL1 GBGT1 PDE4D ODF1 CEP290 FAM110C OR56A3 PLEKHG5 MAGEE1 KMT5A TRIM64B SLC5A4 LIX1L ZAN LRRK1 SYN3 C8A FZD9 RASA3 OR13C5 JUP

Column: supp_mcs.a004002_Supplemental_S1.xlsx-Post-treatment_biopsy-Gene_refGene
Caption: Supplemental Material
Genes (76): AGAP6 FAM110C OR11H2 SYN3 ZAN LRRK1 SLCO6A1 UBC GDPGP1 SEC24D NHLRC1 FBXL4 TTC14 SLC5A4 SPIN2A TRMT1L RALY PDE5A CEP290 MBD3 ACAD8 FZD9 EDN3 OR2T8 RIMOC1 FRY POTEG PPP1R9A ZNF211 LARP7 JUP LILRA2 SLC30A10 PRSS37 PCDH12 NDUFA10 NPEPL1 OR5D16 BLTP1 RASA3 GBGT1 NTN1 OTUD6B LIX1L MYO18B INPP5A PI4KB MPP4 MSH3 DACT2 WDR3 GGT1 ATN1 C8A FMN2 OR56A3 GOLGA6L6 VSIG10 PLEKHG5 CYSLTR1 PLD4 NLGN4Y TRIM64B GCFC2 FAM149A TCF23 MYH4 CFAP74 KIAA1671 PDE4D PFN2 ZKSCAN7 POLI SEPTIN12 ZNF354B PTPRN2

Column: supp_mcs.a004002_Supplemental_S1.xlsx-Liver_1-Gene_refGene
Caption: Supplemental Material
Genes (105): RIPOR2 TENT5D NTN1 FBXL4 KANK3 LRFN1 DCAF4L2 UBR4 PLEKHG5 NLGN4Y SLC22A15 STAR LILRA2 ZAN TRIM64B CDC42BPB GDPGP1 PHF12 KRT76 PTPRZ1 SYNE3 OR2G6 GCFC2 FRMD1 DENND3 GCSH BLTP1 PHOSPHO1 OR2T8 CDC42EP1 CEP290 LOXHD1 RSRC1 SLC5A4 COL5A1 ASCC3 ZNF184 PCDH12 MPP4 NOMO1 DACT2 FAM110C RASA3 RFPL4A OR56A3 SIPA1L3 CDHR5 NPEPL1 TXNRD3 C8A BLID ZSCAN31 SIM1 ACAD8 EPHA8 LRRK1 FGFR2 SPHKAP KRTAP5-8 GPATCH2 MSH3 SYN3 LRRC8E POTEG TCF23 PSG11 CTSF UBB FCGR2C SNX10 TNNI2 PRSS37 TMEM260 INO80C GRM8 POTEC CYP2A7 OR5D16 RIMOC1 CGREF1 ZNF511 GIMAP4 JUP CLTC ANO1 OTOP2 ARPIN FANCM PDE4D VSIG10 OR4Q3 PTPRN2 FNDC1 FZD9 FRAS1 LIX1L TRMT1L FRY DDX10 GABBR2 DYNC1I1 ZNF681 GBGT1 OR13C5 NUTM2B

Column: supp_mcs.a004002_Supplemental_S1.xlsx-Liver_2-Gene_refGene
Caption: Supplemental Material
Genes (89): SYN3 PLEKHG5 SLC5A4 ZNF174 UBR5 CBFA2T3 GBGT1 OR56A3 KRTAP10-6 KCNJ13 OR4Q3 TCF23 GDPGP1 HDHD5 DACT2 SERPINI1 OR13C5 ZNF681 C8A DSPP CMYA5 GPATCH2 CGREF1 MAF MYOM3 JUP RBMS3 MPP4 GCFC2 CCS IER5L SMIM29 NTN1 PTPRN2 OR5D16 FRMD1 VSIG10 FZD9 ACAD8 RFPL4A CFAP184 PTPRZ1 CEP290 NUTM2A SENP5 AHNAK TRMT1L TRIM64B UBQLN3 NPEPL1 ZIM2 MSH3 ZAN NCOR2 H2BC12 KLF11 SPTBN4 RSRC1 CSMD1 PLK1 FBXO2 PCDHGB3 FAM110C MUC4 AR LILRA2 MUC12 FRY MORC1 CDAN1 PRSS37 FBXL4 LIX1L BLTP1 RIMOC1 PCDH12 KCNA5 ZFP64 RBM6 LRFN3 OR2A12 OR11H1 SOAT2 LRRK1 SIGLEC12 PTPRD PDE4D RASA3 ADGRV1

Column: supp_mcs.a004002_Supplemental_S1.xlsx-Liver_3-Gene_refGene
Caption: Supplemental Material
Genes (99): KCNJ13 OR2A12 RIPOR2 C8orf33 NLGN4Y SOAT2 LILRA2 MSH3 MYSM1 OR2T8 VSIG10 TCF23 SYN3 OR56A3 OR4Q3 PDXK GOLGA8K PCDHGB3 TRIM64B ACAD8 ATP8B4 SERPINI1 FRY ATN1 CEP290 POLI PRSS37 CCS CGREF1 GPATCH2 RFPL4A PTPRN2 VSTM2B CBFA2T3 VPS13A MUC12 ERICH6 NPEPL1 ZNF174 SIGLEC12 HDHD5 ANO7 C8A FZD9 PPM1E GBGT1 UBR5 OR5D16 CSMD1 FRMD1 CFAP184 MPP4 GCFC2 RIMOC1 PLK1 NCOR2 RSRC1 RASA3 MORC1 MUC4 TRMT1L FAM110C KLF11 OR11H1 GDPGP1 BLTP1 CDAN1 RBMS3 JUP KCNA5 PLEKHG5 SENP5 SVIL PTPRD OSBPL11 AHNAK DACT2 NR1H4 WASHC1 NTN1 FBXL4 SPTBN4 LRRK1 FBXO2 ADAMTS8 LRFN3 LIX1L CTCFL PTPRZ1 SLC5A4 PDE4D DSPP CMYA5 UBQLN3 ADGRV1 ZIM2 PCDH12 ZAN CEP63

Column: supp_mcs.a004002_Supplemental_S1.xlsx-Liver_4-Gene_refGene
Caption: Supplemental Material
Genes (90): OR5D16 CSMD1 RASA3 PLEKHG5 HMGCS1 GDPGP1 PTPRD CFAP184 CMYA5 RBMS3 C8orf33 SYN3 PDE4D MUC12 NUTM2B OR2T8 HDHD5 PRSS37 RIMOC1 FAM110C POTEG TCF23 ACAD8 KCNJ13 UBR5 PPP1R9A ZNF174 NTN1 SLC5A4 KMO OR56A3 DACT2 MPP4 KRTAP10-6 KCNA5 TRMT1L GPATCH2 OR4Q3 SENP5 AHNAK ADGRV1 ZIM2 C8A LILRA2 DSPP RSRC1 SEC16B SERPINI1 FCGR2C PLK1 CCS ATP8B4 TRIM64B GBGT1 SIGLEC12 VSIG10 ZAN FBXL4 ACSM5 TMPRSS7 LRFN3 UBQLN3 FRMD1 LIX1L PCDHGB3 FBXO2 CGREF1 PTPRN2 FRY FZD9 BLTP1 LRRK1 UBC OR11H1 CEP290 ATN1 CBFA2T3 JUP NPEPL1 PCDH12 SOAT2 PPM1E OR2A12 IER5L RFPL4A ANO7 KLF11 GCFC2 CDAN1 SPTBN4

Column: supp_mcs.a004002_Supplemental_S1.xlsx-Liver_5-Gene_refGene
Caption: Supplemental Material
Genes (59): FMR1 OR5D16 SYN3 CDADC1 SLC5A4 JUP LILRA2 ZNF98 CEP290 C8A GPATCH2 ACAD8 TRIM64B PTPRN2 FAM110C NPEPL1 RFPL4A MAF GDPGP1 ARPIN MPP4 PLEKHG5 LRCH1 SPTBN4 FZD9 GBGT1 CHEK1 LIX1L MDC1 PRSS37 OR13C5 GOLGA6L10 CGREF1 FRY OR56A3 ZNG1E LRRK1 ZNF681 GCFC2 MORC1 BLTP1 NTN1 MUC12 RASA3 TCF23 ZAN VSIG10 TRMT1L CDAN1 FBXL4 OR4Q3 ZNF511 DACT2 PDCD6 RIMOC1 PDE4D PCDH12 KLF11 SOAT2

Column: supp_mcs.a004002_Supplemental_S1.xlsx-Liver_6-Gene_refGene
Caption: Supplemental Material
Genes (75): GPATCH2 CCDC7 PLK1 FRY DNAH8 FBXL4 SLC5A4 GCFC2 PCDHGB3 OR2T33 DACT2 C8A ZIM2 DSPP OR4Q3 SETD1B CEP290 SIGLEC12 RASA3 KRTAP10-6 PPP1R9A MPP4 MSH3 LRRK1 JUP HDHD5 ZAN ZNF98 ERICH6 PTPRN2 MORC1 NPEPL1 MAF FAM110C WASHC1 LILRA2 TCF23 FBXO2 PRB3 OR56A3 ANO7 OR2T8 ACAD8 SOAT2 PDE4D BLTP1 MUC12 FZD9 GDPGP1 SYN3 CMYA5 UBB OR5D16 PLEKHG5 TRMT1L POU4F2 VSIG10 ATN1 MNX1 DMKN RIMOC1 RFPL4A GBGT1 PTPRD CGREF1 AGAP5 NLGN4Y CFAP184 UBR5 FRMD1 PCDH12 NTN1 TRIM64B LRFN3 LIX1L

Column: supp_mcs.a004002_Supplemental_S1.xlsx-Aorta_esophagus_lymph_node-Gene_refGene
Caption: Supplemental Material
Genes (89): NTN1 FAM110C AHNAK RIMOC1 GDPGP1 PPM1E HMGCS1 GBGT1 UBQLN3 OR11H1 ZNF681 MUC12 ADGRV1 PLEKHG5 PDE4D JUP PTPRZ1 FZD9 NPEPL1 ZIM2 OR2A12 POTEG CEP290 HS6ST1 SERPINI1 CBFA2T3 FRMD1 OR5D16 ACAD8 OR56A3 SLC5A4 OR2T8 LRFN3 CTAGE6 SYN3 OR4Q3 CFAP184 LRRK1 LIPC MPP4 LILRA2 PCDHGB3 SLCO6A1 GPATCH2 MSH3 SETD1B CMYA5 FBXO2 PCDH12 TRIM64B TCF23 FBXL4 KMT5A SOAT2 RASA3 GCFC2 C8A FRY SVIL ANO7 LIX1L HDHD5 CCS PLK1 KLF11 TCAF2 ZNF174 CSMD1 BLTP1 KCNJ13 PRSS37 SIGLEC12 DACT2 SENP5 KCNA5 VSIG10 RSRC1 C8orf33 ERICH6 PTPRD ATP8B4 SPTBN4 PTPRN2 CCDC141 UBC TRMT1L CDAN1 CGREF1 UBR5

Column: supp_mcs.a004002_Supplemental_S1.xlsx-Right_kidney_lymph_node-Gene_refGene
Caption: Supplemental Material
Genes (77): KCNJ13 PDE4D PPM1E FBXL4 OR56A3 CSMD1 DACT2 CFAP184 PTPRZ1 POTEG OR13C5 FZD9 SEMG1 ZNF174 RBMS3 GCFC2 KIF1B FBXO2 OR2A12 ERICH6 PLK1 JUP UBQLN3 NLGN4Y RIMOC1 RASA3 MSH3 RFPL4A SOAT2 PCDHGB3 SLC5A4 PCDH12 NTN1 HDHD5 TRMT1L FRMD1 SYN3 PRSS37 LRRK1 ARRB2 MPP4 PTPRN2 TMPRSS7 ZAN AHNAK MUC12 NPEPL1 KLF11 FRY LILRA2 ZNF681 GDPGP1 CFAP74 PRG4 GPATCH2 SENP5 FAM110C OR2T8 TCF23 PLEKHG5 PTPRD BLTP1 ANO7 CEP290 LRFN3 LIX1L HMGCS1 GBGT1 ZIM2 OR5D16 MEF2A ACAD8 ZNF511 C8A UBC DSPP TRIM64B

Column: supp_mcs.a004002_Supplemental_S1.xlsx-Left_kidney_lymph_node-Gene_refGene
Caption: Supplemental Material
Genes (90): MAF SETD1B ARPIN ZFHX3 CFAP184 GALK2 ACAD8 PAPOLA LILRA2 OR2T8 LRFN3 ADGRV1 C8orf33 LRRK1 SIGLEC12 HMGCS1 FBXL4 FZD9 TCF23 ZNF174 KCNJ13 PCDHGB3 RBMS3 SENP5 POTEG UBQLN3 OR4Q3 NUTM2B PTPRD PCDH12 MUC12 FRMD1 MORC1 PDE4D CCS KRTAP10-6 CBFA2T3 NTN1 SOAT2 ATP8B4 OR11H1 KLF11 RASA3 C8A CEP290 TRMT1L GBGT1 PTPRN2 GCFC2 MUC16 BLTP1 SYN3 PLK1 ANO7 TMPRSS7 GDPGP1 JUP FRY SPTBN4 PPM1E NPEPL1 PRSS37 MPP4 ZIM2 PLEKHG5 CMYA5 GPATCH2 OR5D16 AHNAK SLC5A4 SERPINI1 RSRC1 NOC4L FAM110C VSIG10 ZNF511 OR2A12 ZFAND4 ZNF681 LIX1L KCNA5 RIMOC1 TRIM64B NCOR2 FBXO2 PROSER3 OR56A3 CSMD1 PEAK1 HDHD5

Column: supp_mcs.a004002_Supplemental_S6.xlsx-post-progression_autopsy_uniq-Gene_refGene
Caption: Supplemental Material
Genes (208): ZFHX3 CTCFL VPS13A UBC AGAP5 OR13C5 ARPIN TXNRD3 OR5D16 OTOP2 IER5L EDN3 RBMS3 OR2A12 PFN2 SIGLEC12 NUTM2B ZFP64 MUC16 SPTBN4 VSTM2B KMO GGT1 UBQLN3 AR HDHD5 PPM1E LRFN3 PDCD6 GIMAP4 PEAK1 ZSCAN31 INPP5A SEC16B MEF2A FGFR2 SENP5 PTPRD NHLRC1 CYSLTR1 UBR5 TTC14 MAF CDHR5 CLTC NUTM2A PTPRZ1 FANCM PSG11 SEC24D NR1H4 PPP1R9A GALK2 MNX1 MYH4 RIPOR2 WDR3 FRMD1 OR11H2 UBB SPHKAP AGAP6 MUC12 MYSM1 OR2T8 PHF12 PCDHGB3 ARRB2 H2BC12 VSIG10 SLCO6A1 HMGCS1 MUC4 FMR1 ZIM2 LRCH1 FAM149A OR2G6 CCDC141 ZKSCAN7 SERPINI1 MDC1 CFAP184 WASHC1 KRTAP10-6 ZNF174 BLID TNNI2 POU4F2 SLC30A10 DCAF4L2 POTEC PRSS37 STAR ANO1 KCNA5 MYOM3 RFPL4A DNAH8 CDC42EP1 SETD1B C8orf33 SEMG1 MPP4 DYNC1I1 CCDC7 LILRA2 ASCC3 CFAP74 DDX10 NOC4L FCGR2C DMKN POLI CDADC1 GOLGA8K PROSER3 DSPP GABBR2 MYO18B KRTAP5-8 TCAF2 SIPA1L3 EPHA8 COL5A1 LOXHD1 CMYA5 TENT5D OSBPL11 SNX10 CTAGE6 SMIM29 LRFN1 UBR4 ATP8B4 KRT76 KIAA1671 ZNF681 FBXO2 NOMO1 OTUD6B LIPC ACSM5 LARP7 SPIN2A CDAN1 MORC1 GOLGA6L6 SOAT2 PDXK ADGRV1 PI4KB ZNF98 ADAMTS8 GCSH SIM1 ZNG1E NDUFA10 RSRC1 OR2T33 CBFA2T3 PDE5A FMN2 CTSF CCS KLF11 ZNF184 PRG4 CDC42BPB FRAS1 CEP63 GRM8 DENND3 TMEM260 KIF1B MBD3 OR11H1 ZNF211 RBM6 PHOSPHO1 ZNF354B KCNJ13 ATN1 RALY CYP2A7 KANK3 FNDC1 PLK1 TMPRSS7 NCOR2 CHEK1 GOLGA6L10 ZNF511 GPATCH2 SVIL INO80C LRRC8E PLD4 PAPOLA SYNE3 CSMD1 ANO7 ZFAND4 POTEG SLC22A15 HS6ST1 AHNAK BLTP1

Column: supp_mcs.a004002_Supplemental_S6.xlsx-autopsy_unique-Gene_refGene
Caption: Supplemental Material
Genes (166): IER5L WASHC1 KRTAP10-6 OR2T33 SYNE3 NOMO1 PSG11 LRFN1 PAPOLA TNNI2 PLK1 GCSH DDX10 DNAH8 PTPRD GALK2 OR2A12 TMEM260 AHNAK DSPP HDHD5 MUC12 CCS ATP8B4 STAR MEF2A ZNF681 DYNC1I1 SENP5 LRCH1 LRFN3 FBXO2 BLID LIPC ASCC3 KRTAP5-8 SIGLEC12 C8orf33 EPHA8 GOLGA8K RSRC1 SNX10 NR1H4 PDXK TCAF2 ZNG1E LOXHD1 PPM1E CCDC7 SOAT2 OR2G6 GPATCH2 UBQLN3 PRG4 FGFR2 GIMAP4 MORC1 CCDC141 CYP2A7 COL5A1 ZFHX3 MUC4 OTOP2 RBM6 RIPOR2 FRAS1 ZFAND4 CEP63 KANK3 ZNF184 CBFA2T3 ADAMTS8 LRRC8E GOLGA6L10 PCDHGB3 SMIM29 FNDC1 POTEC TENT5D PROSER3 ZNF98 VPS13A MDC1 SETD1B DCAF4L2 FCGR2C MNX1 NUTM2A SERPINI1 NOC4L UBR4 MYOM3 OR11H1 SEC16B HS6ST1 SPTBN4 KCNA5 SPHKAP PHF12 CMYA5 ARRB2 ZIM2 CDAN1 RFPL4A TXNRD3 CSMD1 H2BC12 CHEK1 ADGRV1 PHOSPHO1 VSTM2B FMR1 ACSM5 DENND3 CFAP184 ZNF174 CDADC1 CFAP74 OSBPL11 RBMS3 ZNF511 INO80C FRMD1 CTCFL TMPRSS7 SIPA1L3 CDC42BPB DMKN SVIL ANO7 POU4F2 MUC16 PRSS37 NUTM2B OR13C5 HMGCS1 AR SIM1 ZFP64 NCOR2 PTPRZ1 UBR5 CTAGE6 SEMG1 MYSM1 ZSCAN31 KIF1B SLC22A15 KRT76 GRM8 CDC42EP1 ARPIN FANCM AGAP5 PDCD6 KMO CLTC GABBR2 KLF11 ANO1 MAF CDHR5 KCNJ13 PEAK1 UBB CTSF
